Paper: PMC9552767
Source: Rummagene, which extracts columns of genes from supplementary tables. Genes are given as human symbols even where the study used another organism, and not in the table's order.

Column: DataSheet_1.docx-0-Gene
Caption: dysregulated, most of which were highly expressed in cluster A ( Figure 6F and **Table S8**)  Expression of HLM regulators among the three geneClusters. a ns P > 0.05; * P < 0.05; ** P < 0.01; ***P < 0.001  Click here for additional data file
Genes (7): DNMT3A, EZH2, GAPDH, KMT5C, NSD2, ORC1, UHRF1

Column: DataSheet_1.docx-1-Gene; DataSheet_1.docx-2-Gene; DataSheet_1.docx-3-Gene; DataSheet_1.docx-4-Gene; DataSheet_1.docx-7-Gene
Genes (91): ASH1L, BAHD1, BPTF, CBX7, CHD1, DNMT3A, DOT1L, EED, EHMT1, EHMT2, EZH1, EZH2, ING4, JMJD1C, KDM1A, KDM1B, KDM2A, KDM2B, KDM3A, KDM3B, KDM4A, KDM4B, KDM4C, KDM4D, KDM5A, KDM5B, KDM5C, KDM5D, KDM6A, KDM6B, KDM7A, KMT2A, KMT2B, KMT2C, KMT2D, KMT2E, KMT5A, KMT5B, KMT5C, L3MBTL1, MECOM, NSD1, NSD2, NSD3, ORC1, PDP1, PHF2, PHF23, PHF8, PRDM1, PRDM10, PRDM11, PRDM12, PRDM13, PRDM14, PRDM15, PRDM16, PRDM2, PRDM4, PRDM5, PRDM6, PRDM7, PRDM8, PRDM9, PSIP1, PYGO2, SETD1A, SETD1B, SETD2, SETD3, SETD4, SETD5, SETD6, SETD7, SETDB1, SETDB2, SETMAR, SGF29, SMYD1, SMYD2, SMYD3, SMYD4, SMYD5, SPIN1, SUV39H1, SUV39H2, TAF3, TP53BP1, UHRF1, UTY, ZMYND11
